Gene lists read by software from the paper's tables and supplementary files (Rummagene). Names were converted to human gene symbols, whatever the organism studied; row order is not kept.

Genes (9): F7, GRIN3A, IGF1R, IL6R, NAA15, NOS2, PAN3, RELN, TFAP2B
Column: v1.xml-Table_2-Gene

Genes (7): GRIN3A, IGF1R, NAA15, NOS2, PAN3, RELN, TFAP2B
Column: v1.xml-Table_3-Gene

Paper: PMC7889697
